Paper: PMC6901916
Gene lists read by software from the paper's tables and supplementary files (Rummagene). Names were converted to human gene symbols, whatever the organism studied; row order is not kept.

Column: fonc-09-01099.nxml--Metabolism-related_enzyme
Caption: this regulation of LNMICC on lipid metabolism depends on FABP5 (75) (Figure 2 and **Table 2**)  LncRNAs involve in lipid metabolismACSL1FASN, ACC1 ACOX1, CPT1SREBP1FASNATGLACS, CPT1A
Genes (7): SLC2A1 HK1 PFKFB3 HK2 LDHA PKM G6PD
